Paper: PMC10270766
Gene lists read by software from the paper's tables and supplementary files (Rummagene). Names were converted to human gene symbols, whatever the organism studied; row order is not kept.

Column: OMCL2023-7759053.nxml--Gene
Caption: are linked to the PD etiology, have been characterized in reports from recent years (**Table 1**)  Exemplary genes, involved in PD's pathogenesis, and their specific miRNAsSNCAPINK1PRKNLRRK2DJ-1
Genes (5): SNCA, PRKN, LRRK2, PARK7, PINK1
